Paper: PMC12469784
Gene lists read by software from the paper's tables and supplementary files (Rummagene). Names were converted to human gene symbols, whatever the organism studied; row order is not kept.

Column: genes-16-00996.nxml-Table_1-Gene_Name
Genes (15): HSP90AA1, MAPK13, ITGB7, GJA1, ITGA6, AKT3, SNTG1, ATP2A1, SGCD, HSPA1A, CASP8, CASP3, ITGA1, SGCG, KCNQ1
